Paper: PMC3219835
Gene lists read by software from the paper's tables and supplementary files (Rummagene). Names were converted to human gene symbols, whatever the organism studied; row order is not kept.

Column: v1.xml-Table_2-Genesymbol
Genes (9): TRA2B, PPP2R5C, ZC3H15, TM9SF2, KLHL4, NELFA, NAA50, ARL3, ZNF292
